Paper: PMC9520571
Gene lists read by software from the paper's tables and supplementary files (Rummagene). Names were converted to human gene symbols, whatever the organism studied; row order is not kept.

Column: DataSheet_2.xlsx-Table_S2-Table_S2_List_of_169_GT_genes_used_in_unsupervised_hierarchical_clustering_analysis_of_74_PDX
Caption: Master Mix (Yeasen, Shanghai, China). All primer sequences used for qRT-PCR were provided in **Table S1**  Click here for additional data file
Genes (167): FUT5, UGGT1, FUT4, COLGALT2, MGAT2, ST8SIA2, B3GNT4, GALNT6, UGGT2, B3GAT2, ST8SIA6, ST3GAL5, ST6GALNAC2, B4GALT4, ST6GAL2, FUT9, QTMAN, OGT, ST3GAL4, POMGNT1, ST8SIA4, GALNT18, FUT8, POMT2, ST6GALNAC1, MGAT5, ST3GAL6, B3GALT5, POGLUT1, B4GALT2, B3GALT1, POFUT4, PIGV, GALNT8, A4GALT, UGCG, GALNT5, PIGZ, B4GALT6, MGAT4C, GLT8D2, GLT1D1, ST6GAL1, GALNT9, GCNT2, MGAT5B, CHSY1, FUT6, ALG5, B3GALNT2, PIGA, GYG2, POGLUT2, DPM1, MGAT3, ALG2, B4GALNT4, ST6GALNAC3, GYG1, QTGAL, XYLT1, POFUT1, GALNT7, B4GALT3, B3GNT8, GALNT4, MGAT4A, GALNT14, B3GNT9, POMT1, B3GAT3, GALNT10, GLT8D1, ALG8, ABO, PIGM, FUT2, STT3A, PYGL, GALNT1, EXTL2, A4GNT, B4GALNT2, GALNT2, XXYLT1, ALG1L2, B3GNT6, CSGALNACT1, ALG10B, B3GALT6, CSGALNACT2, GYS2, GALNT16, GCNT3, HAS1, GCNT1, B4GALT1, ALG11, C1GALT1, ALG1, POGLUT3, GALNT3, ALG12, MFNG, GCNT7, PYGB, ST3GAL2, B3GNT5, CHSY3, EXTL1, ALG13, ST8SIA5, GALNT15, GALNT13, RFNG, ALG10, MGAT1, PIGB, ALG14, COLGALT1, EXTL3, GALNTL6, ST6GALNAC5, FUT3, B3GNT2, B3GALT2, GBGT1, LFNG, EXT1, HAS3, POMGNT2, XYLT2, PYGM, HAS2, CHPF2, GALNT11, MGAT4B, ST6GALNAC6, ST6GALNAC4, B4GALT5, STT3B, ALG3, ST3GAL3, B4GALNT3, CHPF, EXT2, POFUT2, ST8SIA1, ALG6, ST3GAL1, FUT7, ST8SIA3, EOGT, B3GALNT1, B3GNT3, B3GAT1, GXYLT2, B4GALT7, B3GNT7, B4GALNT1, GCNT4, GYS1, GXYLT1, B3GALT4, POFUT3, GALNT12, FUT1

Column: DataSheet_2.xlsx-Table_S2-Unnamed_1
Caption: Master Mix (Yeasen, Shanghai, China). All primer sequences used for qRT-PCR were provided in **Table S1**  Click here for additional data file
Genes (168): B4GALT1, CHSY3, FUT9, ST6GALNAC3, B4GALT2, GCNT3, ST8SIA5, MGAT2, EXT1, MGAT5, ST8SIA1, GALNT10, CHPF2, GLT1D1, GALNTL6, PIGM, MGAT1, ALG11, ST8SIA3, POGLUT1, PIGA, POFUT2, B3GNT7, ALG5, STT3A, CHSY1, MGAT4A, ALG13, GALNT8, COLGALT2, LFNG, B4GALNT2, ST6GAL1, EOGT, ALG1, GALNT3, ST3GAL2, ST8SIA4, GCNT7, OGT, HAS2, PYGL, B3GALNT2, B3GNT8, GYG2, POMT1, B3GNT6, GBGT1, ALG10B, PYGB, ST6GALNAC1, GALNT7, ST3GAL3, ST3GAL6, B4GALNT3, B4GALT3, POFUT1, ST3GAL5, XYLT1, A4GNT, B3GALT2, GALNT13, XYLT2, FUT1, PIGZ, ST8SIA2, GALNT12, MGAT3, ST6GALNAC5, GALNT9, B3GALNT1, GALNT14, CSGALNACT2, B3GNT3, RFNG, EXT2, COLGALT1, ALG2, XXYLT1, ALG14, GXYLT1, GYS2, GALNT1, GALNT15, PIGV, B4GALNT4, FUT4, FUT5, GALNT11, ST3GAL1, GLT8D1, C1GALT1, POGLUT3, ALG1L2, FUT3, STT3B, CHPF, B3GNT9, MGAT4B, ST3GAL4, B3GAT2, EXTL2, B3GALT1, FUT6, CSGALNACT1, POFUT4, UGCG, B3GALT5, ST6GALNAC2, B3GAT1, B4GALT4, UGGT2, POMGNT1, B4GALNT1, ST6GALNAC4, QTMAN, HAS1, FUT7, PIGB, B3GALT4, GYG1, GALNT5, ALG3, FUT8, HAS3, B3GNT5, ST6GAL2, A4GALT, POMT2, GALNT18, MGAT5B, POMGNT2, ALG10, GYS1, POFUT3, POGLUT2, GCNT1, ALG9, PYGM, DPM1, GALNT6, MGAT4C, B4GALT6, B3GNT4, GCNT4, GCNT2, GLT8D2, B3GNT2, ST8SIA6, GXYLT2, ST6GALNAC6, FUT2, GALNT2, EXTL1, B4GALT7, EXTL3, ALG6, ALG8, GALNT4, ABO, UGGT1, MFNG, B4GALT5, GALNT16, ALG12, QTGAL, B3GALT6, B3GAT3

Column: DataSheet_2.xlsx-Table_S2-Unnamed_3
Caption: Master Mix (Yeasen, Shanghai, China). All primer sequences used for qRT-PCR were provided in **Table S1**  Click here for additional data file
Genes (43): GCNT1, B3GALNT1, POFUT2, ST8SIA6, COLGALT1, ST8SIA4, POGLUT3, ST3GAL1, ST6GALNAC6, ST6GALNAC4, EOGT, ST6GAL2, ST3GAL2, ST8SIA3, STT3A, GALNT15, ST6GALNAC5, ST8SIA5, UGGT1, ST3GAL6, ST6GALNAC1, ST3GAL5, POGLUT2, GXYLT1, ST8SIA2, XXYLT1, ST6GAL1, B4GALNT2, GYS1, GCNT4, GCNT7, GXYLT2, B4GALT1, UGGT2, POMGNT1, GYG1, GALNT16, ST6GALNAC3, GALNT18, ALG9, HAS1, B3GNT3, B3GNT8
